Source: Rummagene, which extracts columns of genes from supplementary tables. Genes are given as human symbols even where the study used another organism, and not in the table's order.

Genes (8): CDC20, CTSE, HBD, HBG1, NCOA4, OSBP2, RBPMS2, TSPO2
Column: 42003_2026_10840_MOESM5_ESM.xlsx-S6-Table_S6_Cell_Type_ieQTLs_of_ANs-NHs; 42003_2026_10840_MOESM5_ESM.xlsx-S6-Unnamed_1

Genes (1481): AAAS, AASDH, ABAT, ABCC1, ABCC3, ABCC5, ABCD3, ABHD10, ABHD15, ABHD2, ABL2, ABRACL, ABTB3, ACACB, ACAD9, ACO1, ACOT4, ACOX1, ACP3, ACSF3, ACSL5, ACTA2, ACTMAP, ACTR5, ACTR8, ACVR2B, ACYP2, ADA, ADAM10, ADAMTS1, ADAP1, ADARB2, ADAT1, ADCY7, ADCY9, ADGRA2, ADGRE1, ADGRE2, ADISSP, ADK, ADPGK, ADPRM, ADTRP, AFAP1, AFDN, AFG2B, AGA, AGAP3, AGAP4, AGAP6, AGAP9, AGPAT1, AIRIM, AK1, AK5, AKIP1, AKR7A2, ALDH16A1, ALDH3A2, ALDH9A1, ALG10B, ALMS1, AMIGO1, ANAPC13, ANGEL1, ANGEL2, ANGPT1, ANK3, ANKDD1A, ANKIB1, ANKLE2, ANKRD28, ANKRD36, ANKRD36B, ANKS6, ANPEP, ANXA4, ANXA5, AOAH, AOPEP, AP1G2, AP1S1, AP2A2, AP3M1, AP3S2, AP4M1, AP4S1, APOBEC3A, APOBEC3B, ARAP1, ARFIP1, ARG1, ARHGAP12, ARHGEF19, ARHGEF7, ARID3B, ARL14EP, ARL15, ARL3, ARMH2, ARNT, ARPC2, ARPC5, ARRDC2, ARRDC4, ARSA, ARSB, ARV1, ASAH1, ASCC1, ASGR1, ASGR2, ASNSD1, ATF6, ATG12, ATG7, ATL2, ATP10A, ATP1B1, ATP5F1C, ATP6V1D, ATP8A1, ATP8B3, ATP8B4, ATPAF1, ATPAF2, B2M, B3GALT9, B3GNT2, B4GALT1, B4GALT4, B4GALT7, BAIAP2, BAIAP3, BAK1, BATF3, BAX, BAZ2B, BBIP1, BBS2, BBS9, BCAT1, BDH2, BEND5, BET1L, BICD2, BIK, BIN1, BKGD, BLK, BLM, BLOC1S2, BLTP3A, BLVRA, BMAL1, BMP1, BOK, BORCS7, BRAT1, BRD2, BRD3, BRICD5, BST1, BTBD10, BTD, BTN2A1, BTN3A2, BTN3A3, BTNL8, BYSL, C10orf143, C11orf21, C17orf75, C1QB, C1QTNF6, C1orf174, C20orf96, C2CD2L, C2orf42, C4BPA, C4orf33, C5, C5orf63, C8orf58, C9orf72, C9orf78, CACYBP, CALHM6, CAMK1D, CAMKK2, CAMLG, CAMTA2, CAPN7, CARD19, CARD6, CARD9, CARMIL1, CASP7, CASP8, CASP9, CATSPERG, CBX6, CCDC127, CCDC134, CCDC146, CCDC152, CCDC163, CCDC170, CCDC24, CCDC32, CCDC61, CCDC7, CCM2, CCR3, CCSAP, CCSER2, CCT8, CCZ1, CD101, CD151, CD300LF, CD320, CD47, CD55, CD83, CDA, CDC14A, CDC16, CDC42EP1, CDC50A, CDH1, CDH23, CDK10, CDK11A, CDK11B, CDK2AP1, CDK5RAP2, CDKL1, CDS2, CEBPZ, CENPB, CENPQ, CEP104, CEP152, CEP192, CEP20, CEP250, CEP290, CERK, CFAP410, CFAP97D2, CFL2, CHAF1A, CHCHD3, CHKB, CHRNE, CHST13, CHSY1, CHTF18, CIAO3, CIB1, CIPC, CISD1, CITED4, CKAP2, CLDN5, CLDND1, CLEC12A, CLEC7A, CLHC1, CLIC4, CLN6, CLOCK, CLPB, CLTB, CMBL, CMSS1, CMTM8, CNDP2, CNNM4, CNOT3, CNOT9, COA6, COG4, COG6, COG8, COL18A1, COL9A3, COLGALT2, COMMD7, COPB1, COPRS, COQ5, COQ7, CORO2A, COX7A2L, CPED1, CPLANE2, CPNE1, CPNE2, CPSF2, CPTP, CPVL, CRACR2A, CRACR2B, CRAT, CRBN, CREB3L4, CREB5, CRELD2, CRIM1, CRIP3, CRYZ, CSF1, CSGALNACT1, CSTB, CSTPP1, CTC1, CTDNEP1, CTNNA1, CTPS1, CTSC, CTSF, CTSK, CTSW, CUBN, CUL7, CWF19L1, CXCL8, CYB5A, CYB5R3, CYB5R5, CYP27A1, CYP4V2, CYSLTR2, DAGLB, DBF4B, DCAF10, DCAF16, DCAF4, DCAKD, DCK, DCTN5, DDB2, DDX1, DDX11, DDX17, DDX31, DDX59, DEF6, DEGS1, DENND10, DEXI, DGCR6L, DGCR8, DGKQ, DHX32, DHX57, DIMT1, DIP2A, DIPK1B, DIPK2A, DIS3L, DISC1, DMPK, DNA2, DNAAF11, DNAJB6, DNAJC27, DNASE1, DNASE2, DNLZ, DNTTIP1, DOCK10, DOP1B, DPH3, DPY19L1, DRAM1, DRAM2, DRICH1, DROSHA, DSE, DTX2, DUS3L, DUSP22, DYM, DYNC1LI1, DZIP3, EBPL, ECHDC2, EEF1AKMT2, EEF1AKMT3, EFCAB13, EFEMP2, EHD4, EIF2AK4, EIF2B2, EIF3F, EIF4E3, ELAPOR1, ELL, ELMO1, ELOA, ELP2, EMC1, EME2, EML4, EMP3, ENDOG, ENGASE, ENOSF1, ENTPD1, EPB41L2, EPB41L5, EPHA4, EPHB4, ERAP1, ERAP2, ERCC5, ERICH1, ERN1, ERO1A, ESS2, ESYT2, ETV7, EXO5, EXOC4, EXOG, EXOSC6, EXT1, F2RL1, FAABTP, FAAP24, FADS2, FAM110A, FAM114A2, FAM117B, FAM161B, FAM174A, FAM241A, FARP2, FBLN5, FBXO3, FBXO38, FBXO41, FBXW8, FCRL3, FCRL5, FDX1, FEM1C, FEZ2, FHIT, FHL3, FIGNL1, FIRRM, FKRP, FLYWCH2, FMN1, FMO5, FN3KRP, FNTB, FOLR3, FOXK2, FREY1, FRS2, FTSJ3, FUCA1, FUT7, FXYD7, FZD1, GAA, GALK1, GALNT6, GAMT, GASK1B, GATAD2A, GATC, GATD3, GBA2, GCC2, GDPD3, GET1, GFPT1, GGA1, GGCX, GHRL, GIMAP1, GIT1, GLE1, GLOD4, GNG7, GNLY, GOLGA3, GOLGA8A, GOLGA8B, GOLM1, GOLT1B, GPAM, GPATCH2L, GPD1L, GPD2, GPI, GPN3, GPR160, GPR162, GPR180, GPR35, GPR84, GPSM3, GPX4, GRAMD1A, GRAMD1C, GRAMD4, GRWD1, GSDMB, GSN, GSPT1, GSTM1, GSTM4, GYPE, H3C6, H4C11, H4C2, H6PD, HAAO, HAL, HAUS4, HBG2, HBS1L, HBZ, HCAR2, HDDC2, HEATR3, HEATR6, HEBP1, HEG1, HELLS, HEMK1, HERC2, HES4, HIBADH, HIF1A, HILPDA, HIP1, HKDC1, HLA-A, HLA-B, HLA-C, HLA-DMA, HLA-DQA1, HLA-DQB1, HLA-DRA, HLA-DRB1, HLA-DRB5, HLA-F, HLCS, HMGCL, HMGN1, HNRNPLL, HORMAD1, HPCAL1, HPGD, HPS3, HSD17B11, HSD17B12, HSF2, HUS1, HYCC1, HYI, IBA57, IFIT1B, IFNAR2, IFNAR2-IL10RB, IFT38, IFT88, IKBKB, IKZF1, IL16, IL18RAP, IL33R, IMMT, IMPA1, INO80B, INO80E, INPP4B, INPP5B, INTS10, INTS14, IP6K2, IPMK, IQCB1, IQGAP2, IRAK3, IREB2, IRF7, IRS1, ISOC1, ITGAX, ITGB2, ITGB7, ITPR3, KAZN, KBTBD2, KBTBD7, KCNJ15, KCNMB1, KCNN4, KCNQ5, KDSR, KGD4, KIAA0319, KIAA0825, KIAA1191, KIAA2013, KIF3A, KIZ, KLC1, KLHL42, KLHL5, KLRC2, KLRK1, KMO, KRABD2, KRI1, KSR1, LAIR1, LARP4, LARS1, LCLAT1, LCMT2, LCN8, LDAH, LDLRAP1, LEAP2, LEPROT, LETMD1, LGALS8, LGALS9, LGALS9B, LIG1, LIG3, LILRA6, LILRB1, LILRB2, LIMD1, LIMK1, LIPA, LIPT2, LLPH, LMAN1, LMBRD2, LMTK1, LNPK, LOC122455342, LOC122539214, LOC124902694, LOXHD1, LOXL2, LPAR1, LPAR2, LPIN1, LPIN2, LRATD2, LRFN4, LRMDA, LRPAP1, LRRC23, LRRC25, LRRC41, LRRC45, LRRC61, LRRC8B, LRRC8D, LRRCC1, LRWD1, LSG1, LSM7, LSM8, LTA4H, LXN, LY75, LY86, LYSMD4, MAN2A2, MAN2C1, MAP10, MAP2K2, MAP2K5, MAP3K10, MAP3K11, MAP3K5, MAP4, MAPDA, MAPKAP1, MAPKAPK5, MARCO, MARK4, MASTL, MBOAT1, MBOAT7, MBTPS1, MC1R, MCAT, MCM5, MCM6, MCM9, MCMBP, MCOLN2, MCUB, MDGA1, ME2, MED19, MED8, MEN1, MEST, METTL15, METTL27, METTL2B, MFN1, MFN2, MFNG, MFSD1, MFSD6, MGAT1, MGME1, MGRN1, MGST2, MGST3, MICALL1, MINK1, MKKS, MKNK1, MLC1, MLEC, MLH1, MLLT11, MMACHC, MMP17, MMUT, MORF4L1, MPC2, MPHOSPH6, MPRIP, MPZ, MPZL1, MPZL2, MRE11, MRFAP1L2, MRGBP, MRPL19, MRPL21, MRPL42, MRPL43, MRPL48, MRPL50, MRPL54, MRPS7, MS4A14, MSH2, MSH3, MT1F, MTARC1, MTERF2, MTHFR, MTNAP1, MTPAP, MTRF1L, MTRFR, MTSS1, MVB12B, MXD3, MYBPC3, MYO5A, MYO6, MYOM1, MYOM2, NAA30, NAA38, NAF1, NAGK, NAP1L4, NAPB, NAPG, NARS2, NAXD, NBAS, NBEA, NBPF11, NBPF26, NBPF3, NCAPD2, NCAPD3, NCF4, NCSTN, NDOR1, NDST1, NDUFA10, NDUFA12, NDUFAF8, NDUFS8, NECAP2, NECTIN1, NEDD1, NEDD4, NEK6, NELFCD, NEO1, NFATC1, NFE2L1, NFE2L3, NFRKB, NFXL1, NINJ1, NINJ2, NKX3-1, NLE1, NLRP1, NME1, NME4, NME6, NMRK1, NMT1, NMT2, NOD2, NOL6, NOL9, NOM1, NOP56, NPHP3, NPHP4, NPLOC4, NPTXR, NQO2, NR1H3, NRBF2, NSFL1C, NSL1, NSMCE1, NSMF, NT5C2, NT5DC2, NT5DC3, NTAQ1, NTPCR, NUDT1, NUDT13, NUDT14, NUDT18, NUDT19, NUDT2, NUDT5, NUDT7, NUP107, NUP43, NUP85, NUP88, NVL, NXPE3, OBI1, OCEL1, OCM, OGFOD3, OR2W3, ORM1, ORMDL3, OSBPL1A, OSGIN2, OTUD1, OTULIN, OVGP1, OXLD1, P2RX7, PAAF1, PACC1, PADI2, PAG1, PAK4, PAM, PANX1, PAQR6, PAQR8, PARP1, PARP15, PARP16, PARP4, PASK, PBX3, PCID2, PCM1, PCYOX1L, PDCD6, PDCD6IP, PDE1B, PDGFC, PDXK, PDZK1IP1, PELI3, PET100, PEX19, PEX6, PFKP, PGAP6, PGGHG, PGM3, PHACTR4, PHF20L1, PHLDB3, PHLPP1, PIAS1, PICK1, PIGC, PIGG, PIGM, PIGN, PIGP, PIGQ, PIK3C3, PISD, PITPNA, PITPNB, PKIG, PLA2G4A, PLAAT2, PLAAT3, PLCB1, PLD2, PLD6, PLEKHA8, PLEKHB1, PLEKHF2, PLEKHJ1, PLGRKT, PLOD1, PLPP6, PLPPR2, PLXDC1, PLXNA2, PLXND1, PMM2, PMPCB, PMS2, POC5, POGLUT3, POGZ, POLG2, POLI, POLR1A, POLR2D, POLR3D, POLR3H, POLR3K, POR, POU6F1, PPDPF, PPIE, PPIL2, PPIP5K2, PPM1F, PPP1R16A, PPP1R21, PPP1R3B, PPP2R1B, PPP2R3C, PPP2R5A, PPT1, PRAG1, PRCP, PRDM5, PRDX3, PRDX5, PRDX6, PRELID1, PRH1, PRIMPOL, PRKCB, PRMT6, PROCA1, PRSS57, PSD4, PSEN1, PSMA2, PSMB7, PTAR1, PTGDR, PTGDS, PTGER4, PTGR3, PTK2B, PTPA, PTPN7, PTPRM, PTPRN2, PTTG1IP, PWP1, PXYLP1, QNG1, QSOX1, QTGAL, RAB15, RAB18, RAB19, RAB2A, RAB31, RAB3IP, RAB40C, RABEPK, RAD51C, RAD51D, RAD52, RALB, RALGPS1, RAPGEF1, RAPGEF2, RASGEF1A, RASSF1, RASSF7, RBCK1, RBL2, RBM15B, RBM19, RBM43, RBM48, RBM6, RBMS2, RBPMS2, RCBTB1, RCHY1, RCN3, REEP4, RETN, RFX7, RFXANK, RGL4, RHNO1, RHOBTB2, RIN1, RIOK1, RIOX1, RIPK1, RITA1, RMDN1, RMDN2, RMND1, RMP64, RNASE6, RNASET2, RNF122, RNF144B, RNF168, RNF182, RNF185, RNF227, RNFT1, RNPEP, ROBO3, RPF2, RPH3A, RPL12, RPL18A, RPL22L1, RPL9, RPS26, RPS28, RPS3A, RPS6KA2, RPS6KA4, RPS9, RPSA, RPTOR, RRP1, RRP12, RRP15, RRP7A, RSPH3, RSPRY1, RUBCNL, RUSC2, RWDD2A, RWDD2B, RYK, S100B, SACK1G, SACM1L, SAMD9L, SAMM50, SAT2, SAYSD1, SC5D, SCAPER, SCARB1, SCD5, SCFD1, SCO1, SCP2, SDHAF3, SDR39U1, SEC23B, SEC31B, SEC61A2, SELL, SEMA3C, SEMA4D, SENP7, SERINC2, SERPINH1, SETD4, SFI1, SFRP5, SFXN3, SFXN4, SGCB, SGF29, SH3BP1, SH3BP5, SH3RF1, SH3RF3, SH3YL1, SHKBP1, SIDT1, SIDT2, SIGLEC5, SIRAL1, SIRAL2, SIRPB1, SIRT1, SKAP2, SKP2, SLA, SLC12A2, SLC12A7, SLC1A7, SLC20A2, SLC22A15, SLC24A3, SLC24A4, SLC25A13, SLC27A1, SLC2A9, SLC31A1, SLC35A5, SLC35B3, SLC35C1, SLC35F2, SLC38A7, SLC39A9, SLC41A3, SLC45A4, SLC48A1, SLC49A3, SLC5A6, SLC60A2, SLC67A1, SLC67A2, SLC68A1, SLC6A12, SLC6A6, SLC71A2, SLC7A7, SLC7A8, SLFN5, SMAD5, SMAGP, SMIM3, SMIM48, SMIM8, SMPDL3A, SMUG1, SNAP29, SNAPC1, SNAPC3, SNPH, SNX16, SNX24, SNX25, SNX6, SOCS5, SORD, SPACA6, SPAG1, SPART, SPATA20, SPATA33, SPDYC, SPHK1, SPMIP2, SPRTN, SPSB2, SPTBN1, SRP19, SRP72, SRR, SRXN1, SSH3, SSU72, ST14, ST3GAL5, ST6GALNAC2, STARD10, STARD3NL, STIM1, STK24, STMP1, STN1, STOML1, STX2, STYXL1, SUCLG2, SULF2, SULT1A1, SUMF2, SUPT3H, SYK, SYNGR1, SYNM, SYS1, SYTL2, TACC3, TAF13, TAF1A, TAF1B, TAF1C, TAF2, TAFA2, TAGLN, TAMM41, TANC2, TAPBPL, TARBP1, TATDN3, TBC1D32, TBCD, TBKBP1, TBX19, TC2N, TCEANC2, TCF25, TCP11L1, TCTN2, TDG, TDRD9, TEF, TFCP2, TFIP11, TGS1, THBS3, THEM4, THEMIS2, THNSL1, THOP1, THRA, TIAM2, TIGD7, TIMCC, TIMD4, TIMM10, TIMM13, TIPIN, TK2, TKT, TLR6, TM6SF1, TM7SF2, TMC8, TMEM101, TMEM116, TMEM156, TMEM169, TMEM176B, TMEM184B, TMEM204, TMEM223, TMEM230, TMEM245, TMEM254, TMEM39B, TMEM45B, TMEM69, TMEM80, TMOD2, TMPRSS9, TMT1A, TMTC1, TNFRSF10B, TNFRSF18, TNKS2, TNNT1, TOGARAM2, TOM1, TOMM34, TOMM7, TP53I3, TPCN2, TPM1, TPRA1, TPST1, TPST2, TRABD, TRAF3IP3, TRAM2, TRAPPC9, TRDMT1, TRIM35, TRIM37, TRIM38, TRIM61, TRIM66, TRIP11, TRMT44, TRPM6, TSGA10, TSPAN3, TSPAN32, TSPO, TSPYL5, TSTD1, TTC19, TTC24, TTC39B, TTC9C, TTLL12, TTLL5, TUBA1C, TUFM, TVP23B, TVP23C, TXK, TXNDC15, TYK2, TYW1, TYW1B, TYW2, TYW5, U2AF1, U2AF1L4, UBA7, UBASH3A, UBE2D1, UBE2L3, UBE2Z, UBOX5, UEVLD, UFL1, UFSP1, UGDH, UIMC1, ULK2, ULK3, ULK4, UMPS, UPK3A, UPK3BL2, UPP1, USP30, USP36, USP40, USP53, UTP25, UTS2, VAMP1, VAMP2, VAV3, VDR, VEGFA, VEZT, VMA12, VPS13C, VPS16, VPS8, VWA8, WASHC2C, WASL, WDFY4, WDR18, WDR24, WDR25, WDR41, WDR45B, WDR5B, WDR73, WDR81, WIPI1, WLS, XAB2, XCL1, XKR8, XRRA1, YBEY, YDJC, YIF1B, YTHDC2, YWHAG, ZBED4, ZBTB20, ZBTB38, ZBTB47, ZBTB48, ZBTB49, ZCCHC4, ZCCHC7, ZDHHC13, ZDHHC2, ZDHHC4, ZDHHC6, ZDHHC7, ZFAND2A, ZFAT, ZFP30, ZFP64, ZFP69B, ZFP82, ZFP90, ZFYVE19, ZFYVE28, ZMAT3, ZMYND10, ZNF124, ZNF141, ZNF181, ZNF195, ZNF211, ZNF232, ZNF253, ZNF257, ZNF266, ZNF283, ZNF30, ZNF320, ZNF322, ZNF331, ZNF333, ZNF34, ZNF354A, ZNF417, ZNF429, ZNF443, ZNF444, ZNF506, ZNF516, ZNF517, ZNF528, ZNF548, ZNF554, ZNF568, ZNF577, ZNF584, ZNF586, ZNF589, ZNF595, ZNF605, ZNF606, ZNF613, ZNF624, ZNF626, ZNF638, ZNF641, ZNF66, ZNF678, ZNF682, ZNF683, ZNF696, ZNF708, ZNF71, ZNF736, ZNF738, ZNF740, ZNF749, ZNF76, ZNF763, ZNF765, ZNF772, ZNF778, ZNF783, ZNF83, ZNF84, ZNF844, ZNF879, ZNF90, ZNF93, ZNG1B, ZSCAN18, ZSCAN25
Column: 42003_2026_10840_MOESM5_ESM.xlsx-S7-Unnamed_0

Genes (1485): AAAS, AASDH, ABAT, ABCC1, ABCC3, ABCC5, ABCD3, ABHD10, ABHD15, ABHD2, ABL2, ABRACL, ABTB3, ACACB, ACAD9, ACO1, ACOT4, ACOX1, ACP3, ACSF3, ACSL5, ACTA2, ACTMAP, ACTR5, ACTR8, ACVR2B, ACYP2, ADA, ADAM10, ADAMTS1, ADAP1, ADARB2, ADAT1, ADCY7, ADCY9, ADGRA2, ADGRE1, ADGRE2, ADISSP, ADK, ADPGK, ADPRM, ADTRP, AFAP1, AFDN, AFG2B, AGA, AGAP3, AGAP4, AGAP6, AGAP9, AGPAT1, AIRIM, AK1, AK5, AKIP1, AKR7A2, ALDH16A1, ALDH3A2, ALDH9A1, ALG10B, ALMS1, AMIGO1, ANAPC13, ANGEL1, ANGEL2, ANGPT1, ANK3, ANKDD1A, ANKIB1, ANKLE2, ANKRD28, ANKRD36, ANKRD36B, ANKS6, ANPEP, ANXA4, ANXA5, AOAH, AOPEP, AP1G2, AP1S1, AP2A2, AP3M1, AP3S2, AP4M1, AP4S1, APOBEC3A, APOBEC3B, ARAP1, ARFIP1, ARG1, ARHGAP12, ARHGEF19, ARHGEF7, ARID3B, ARL14EP, ARL15, ARL3, ARMH2, ARNT, ARPC2, ARPC5, ARRDC2, ARRDC4, ARSA, ARSB, ARV1, ASAH1, ASB3, ASCC1, ASGR1, ASGR2, ASNSD1, ASPRV1, ATF6, ATG12, ATG7, ATL2, ATP10A, ATP1B1, ATP5F1C, ATP6V1D, ATP8A1, ATP8B3, ATP8B4, ATPAF1, ATPAF2, B2M, B3GALT9, B3GNT2, B4GALT1, B4GALT4, B4GALT7, BAIAP2, BAIAP3, BAK1, BATF3, BAX, BAZ2B, BBIP1, BBS2, BBS9, BCAT1, BDH2, BEND5, BET1L, BICD2, BIK, BIN1, BKGD, BLK, BLM, BLOC1S2, BLTP3A, BLVRA, BMAL1, BMP1, BOK, BORCS7, BRAT1, BRD2, BRD3, BRICD5, BST1, BTBD10, BTD, BTN2A1, BTN3A2, BTN3A3, BTNL8, BYSL, C10orf143, C11orf21, C17orf75, C1QB, C1QTNF6, C1orf174, C20orf96, C2CD2L, C2orf42, C4BPA, C4orf33, C5, C5orf63, C8orf58, C9orf72, C9orf78, CACYBP, CALHM6, CAMK1D, CAMKK2, CAMLG, CAMTA2, CAPN7, CARD19, CARD6, CARD9, CARMIL1, CASP7, CASP8, CASP9, CAST, CATSPERG, CBX6, CCDC127, CCDC134, CCDC146, CCDC152, CCDC163, CCDC170, CCDC24, CCDC32, CCDC61, CCDC7, CCM2, CCR3, CCSAP, CCSER2, CCT8, CCZ1, CD101, CD151, CD300LF, CD320, CD47, CD55, CD83, CDA, CDC14A, CDC16, CDC42EP1, CDC50A, CDH1, CDH23, CDK10, CDK11A, CDK11B, CDK2AP1, CDK5RAP2, CDKL1, CDS2, CEBPZ, CENPB, CENPQ, CEP104, CEP152, CEP192, CEP20, CEP250, CEP290, CERK, CFAP410, CFAP97D2, CFL2, CHAF1A, CHCHD3, CHKB, CHRNE, CHST13, CHSY1, CHTF18, CIAO3, CIB1, CIPC, CISD1, CITED4, CKAP2, CLDN5, CLDND1, CLEC12A, CLEC7A, CLHC1, CLIC4, CLN6, CLOCK, CLPB, CLTB, CMBL, CMSS1, CMTM8, CNDP2, CNNM4, CNOT3, CNOT9, COA6, COG4, COG6, COG8, COL18A1, COL9A3, COLGALT2, COMMD7, COPB1, COPRS, COQ5, COQ7, CORO2A, COX7A2L, CPED1, CPLANE2, CPNE1, CPNE2, CPSF2, CPTP, CPVL, CRACR2A, CRACR2B, CRAT, CRBN, CREB3L4, CREB5, CRELD2, CRIM1, CRIP3, CRYZ, CSF1, CSGALNACT1, CSTB, CSTPP1, CTC1, CTDNEP1, CTNNA1, CTPS1, CTSC, CTSF, CTSK, CTSW, CUBN, CUL7, CWF19L1, CXCL8, CYB5A, CYB5R3, CYB5R5, CYP27A1, CYP4V2, CYSLTR2, DAGLB, DBF4B, DCAF10, DCAF16, DCAF4, DCAKD, DCK, DCTN5, DDB2, DDX1, DDX11, DDX17, DDX31, DDX59, DEF6, DEGS1, DENND10, DEXI, DGCR6L, DGCR8, DGKQ, DHX32, DHX57, DIMT1, DIP2A, DIPK1B, DIPK2A, DIS3L, DISC1, DMPK, DNA2, DNAAF11, DNAJB6, DNAJC27, DNASE1, DNASE2, DNLZ, DNTTIP1, DOCK10, DOP1B, DPH3, DPY19L1, DRAM1, DRAM2, DRICH1, DROSHA, DSE, DTX2, DUS3L, DUSP22, DYM, DYNC1LI1, DZIP3, EBPL, ECHDC2, EEF1AKMT2, EEF1AKMT3, EFCAB13, EFEMP2, EHD4, EIF2AK4, EIF2B2, EIF3F, EIF4E3, ELAPOR1, ELL, ELMO1, ELOA, ELP2, EMC1, EME2, EML4, EMP3, ENDOG, ENGASE, ENOSF1, ENTPD1, EPB41L2, EPB41L5, EPHA4, EPHB4, ERAP1, ERAP2, ERCC5, ERICH1, ERN1, ERO1A, ESS2, ESYT2, ETV7, EXO5, EXOC4, EXOG, EXOSC6, EXT1, F2RL1, FAABTP, FAAP24, FADS2, FAM110A, FAM114A2, FAM117B, FAM161B, FAM174A, FAM241A, FARP2, FBLN5, FBXO3, FBXO38, FBXO41, FBXW8, FCRL3, FCRL5, FDX1, FEM1C, FEZ2, FHIT, FHL3, FIGNL1, FIRRM, FKRP, FLYWCH2, FMN1, FMO5, FN3KRP, FNTB, FOLR3, FOXK2, FREY1, FRS2, FTSJ3, FUCA1, FUT7, FXYD7, FZD1, GAA, GALK1, GALNT6, GAMT, GASK1B, GATAD2A, GATC, GATD3, GBA2, GCC2, GDPD3, GET1, GFPT1, GGA1, GGCX, GHRL, GIMAP1, GIT1, GLE1, GLOD4, GNG7, GNLY, GOLGA3, GOLGA8A, GOLGA8B, GOLM1, GOLT1B, GPAM, GPATCH2L, GPD1L, GPD2, GPI, GPN3, GPR160, GPR162, GPR180, GPR35, GPR84, GPSM3, GPX4, GRAMD1A, GRAMD1C, GRAMD4, GRWD1, GSDMB, GSN, GSPT1, GSTM1, GSTM4, GYPE, H3C6, H4C11, H4C2, H6PD, HAAO, HAL, HAUS4, HBG2, HBS1L, HBZ, HCAR2, HDDC2, HEATR3, HEATR6, HEBP1, HEG1, HELLS, HEMK1, HERC2, HES4, HIBADH, HIF1A, HILPDA, HIP1, HKDC1, HLA-A, HLA-B, HLA-C, HLA-DMA, HLA-DQA1, HLA-DQB1, HLA-DRA, HLA-DRB1, HLA-DRB5, HLA-F, HLCS, HMGCL, HMGN1, HNRNPLL, HOMEZ, HORMAD1, HPCAL1, HPGD, HPS3, HSD17B11, HSD17B12, HSF2, HUS1, HYCC1, HYI, IBA57, IFIT1B, IFNAR2, IFT38, IFT88, IKBKB, IKZF1, IL16, IL18RAP, IL33R, IMMT, IMPA1, INO80B, INO80E, INPP4B, INPP5B, INTS10, INTS14, IP6K2, IPMK, IQCB1, IQGAP2, IRAK3, IREB2, IRF7, IRS1, ISOC1, ITGAX, ITGB2, ITGB7, ITPR3, KAZN, KBTBD2, KBTBD7, KCNJ15, KCNMB1, KCNN4, KCNQ5, KDSR, KGD4, KIAA0319, KIAA0825, KIAA1191, KIAA2013, KIF3A, KIZ, KLC1, KLHL42, KLHL5, KLRC2, KLRK1, KMO, KRABD2, KRI1, KSR1, LAIR1, LARP4, LARS1, LCLAT1, LCMT2, LCN8, LDAH, LDLRAP1, LEAP2, LEPROT, LETMD1, LGALS8, LGALS9, LGALS9B, LIG1, LIG3, LILRA6, LILRB1, LILRB2, LIMD1, LIMK1, LIPA, LIPT2, LLPH, LMAN1, LMBRD2, LMTK1, LNPK, LOC122455342, LOC122539214, LOC124902694, LOXHD1, LOXL2, LPAR1, LPAR2, LPIN1, LPIN2, LRATD2, LRFN4, LRMDA, LRPAP1, LRRC23, LRRC25, LRRC37A2, LRRC41, LRRC45, LRRC61, LRRC8B, LRRC8D, LRRCC1, LRWD1, LSG1, LSM7, LSM8, LTA4H, LXN, LY75, LY86, LYSMD4, MAN2A2, MAN2C1, MAP10, MAP2K2, MAP2K5, MAP3K10, MAP3K11, MAP3K5, MAP4, MAPDA, MAPKAP1, MAPKAPK5, MARCO, MARK4, MASTL, MBOAT1, MBOAT7, MBTPS1, MC1R, MCAT, MCM5, MCM6, MCM9, MCMBP, MCOLN2, MCUB, MDGA1, ME2, MED19, MED8, MEN1, MEST, METTL15, METTL27, METTL2B, MFN1, MFN2, MFNG, MFSD1, MFSD6, MGAT1, MGME1, MGRN1, MGST2, MGST3, MICALL1, MINK1, MKKS, MKNK1, MLC1, MLEC, MLH1, MLLT11, MMACHC, MMP17, MMUT, MORF4L1, MPC2, MPHOSPH6, MPRIP, MPZ, MPZL1, MPZL2, MRE11, MRGBP, MRPL19, MRPL21, MRPL42, MRPL43, MRPL48, MRPL50, MRPL54, MRPS7, MS4A14, MSH2, MSH3, MT1F, MTARC1, MTERF2, MTHFR, MTNAP1, MTPAP, MTRF1L, MTRFR, MTSS1, MVB12B, MXD3, MYBPC3, MYO5A, MYO6, MYOM1, MYOM2, NAA30, NAA38, NAF1, NAGK, NAP1L4, NAPB, NAPG, NARS2, NAXD, NBAS, NBEA, NBPF11, NBPF26, NBPF3, NCAPD2, NCAPD3, NCF4, NCSTN, NDOR1, NDST1, NDUFA10, NDUFA12, NDUFAF8, NDUFS8, NECAP2, NECTIN1, NEDD1, NEDD4, NEK6, NELFCD, NEO1, NFATC1, NFE2L1, NFE2L3, NFRKB, NFXL1, NINJ1, NINJ2, NKX3-1, NLE1, NLRP1, NME1, NME4, NME6, NMRK1, NMT1, NMT2, NOD2, NOL6, NOL9, NOM1, NOP56, NPHP3, NPHP4, NPLOC4, NPTXR, NQO2, NR1H3, NRBF2, NSFL1C, NSL1, NSMCE1, NSMF, NT5C2, NT5DC2, NT5DC3, NTAQ1, NTPCR, NUDT1, NUDT13, NUDT14, NUDT18, NUDT19, NUDT2, NUDT5, NUDT7, NUP107, NUP43, NUP85, NUP88, NVL, NXPE3, OBI1, OCEL1, OCM, OGFOD3, OR2W3, ORM1, ORMDL3, OSBPL1A, OSGIN2, OTUD1, OTULIN, OVGP1, OXLD1, P2RX7, PAAF1, PACC1, PADI2, PAG1, PAK4, PAM, PANX1, PAQR6, PAQR8, PARP1, PARP15, PARP16, PARP4, PASK, PBX3, PCID2, PCM1, PCYOX1L, PDCD6, PDCD6IP, PDE1B, PDGFC, PDXK, PDZK1IP1, PELI3, PET100, PEX19, PEX6, PFKP, PGAP6, PGGHG, PGM3, PHACTR4, PHF20L1, PHLDB3, PHLPP1, PIAS1, PICK1, PIGC, PIGG, PIGM, PIGN, PIGP, PIGQ, PIK3C3, PISD, PITPNA, PITPNB, PKIG, PLA2G4A, PLAAT2, PLAAT3, PLCB1, PLD2, PLD6, PLEKHA8, PLEKHB1, PLEKHF2, PLEKHJ1, PLGRKT, PLOD1, PLPP6, PLPPR2, PLXDC1, PLXNA2, PLXND1, PMM2, PMPCB, PMS2, POC1B, POC5, POGLUT3, POGZ, POLG2, POLI, POLR1A, POLR2D, POLR3D, POLR3H, POLR3K, POR, POU6F1, PPDPF, PPIE, PPIL2, PPIP5K2, PPM1F, PPP1R16A, PPP1R21, PPP1R3B, PPP2R1B, PPP2R3C, PPP2R5A, PPT1, PRAG1, PRCP, PRDM5, PRDX3, PRDX5, PRDX6, PRELID1, PRH1, PRIMPOL, PRKCB, PRMT6, PROCA1, PRSS57, PSD4, PSEN1, PSMA2, PSMB7, PTAR1, PTGDR, PTGDS, PTGER4, PTGR3, PTK2B, PTPA, PTPN7, PTPRM, PTPRN2, PTTG1IP, PWP1, PXYLP1, QNG1, QSOX1, QTGAL, RAB15, RAB18, RAB19, RAB2A, RAB31, RAB3IP, RAB40C, RABEPK, RAD51C, RAD51D, RAD52, RALB, RALGPS1, RAPGEF1, RAPGEF2, RASGEF1A, RASSF1, RASSF7, RBCK1, RBL2, RBM15B, RBM19, RBM43, RBM48, RBM6, RBMS2, RBPMS2, RCBTB1, RCHY1, RCN3, REEP4, RETN, RFX7, RFXANK, RGL4, RHNO1, RHOBTB2, RIN1, RIOK1, RIOX1, RIPK1, RITA1, RMDN1, RMDN2, RMND1, RMP64, RNASE6, RNASET2, RNF122, RNF144B, RNF168, RNF182, RNF185, RNF227, RNFT1, RNPEP, ROBO3, RPF2, RPH3A, RPL12, RPL18A, RPL22L1, RPL9, RPS26, RPS28, RPS3A, RPS6KA2, RPS6KA4, RPS9, RPSA, RPTOR, RRP1, RRP12, RRP15, RRP7A, RSPH3, RSPRY1, RUBCNL, RUSC2, RWDD2A, RWDD2B, RYK, S100B, SACK1G, SACM1L, SAMD9L, SAMM50, SAT2, SAYSD1, SC5D, SCAPER, SCARB1, SCD5, SCFD1, SCO1, SCP2, SDHAF3, SDR39U1, SEC23B, SEC31B, SEC61A2, SELL, SEMA3C, SEMA4D, SENP7, SERINC2, SERPINH1, SETD4, SFI1, SFRP5, SFXN3, SFXN4, SGCB, SGF29, SH3BP1, SH3BP5, SH3RF1, SH3RF3, SH3YL1, SHKBP1, SIDT1, SIDT2, SIGLEC5, SIRAL1, SIRAL2, SIRPB1, SIRT1, SKAP2, SKP2, SLA, SLC12A2, SLC12A7, SLC1A7, SLC20A2, SLC22A15, SLC24A3, SLC24A4, SLC25A13, SLC27A1, SLC2A9, SLC31A1, SLC35A5, SLC35B3, SLC35C1, SLC35F2, SLC38A7, SLC39A9, SLC41A3, SLC45A4, SLC48A1, SLC49A3, SLC5A6, SLC60A2, SLC67A1, SLC67A2, SLC68A1, SLC6A12, SLC6A6, SLC71A2, SLC7A7, SLC7A8, SLFN5, SMAD5, SMAGP, SMIM3, SMIM8, SMPDL3A, SMUG1, SNAP29, SNAPC1, SNAPC3, SNPH, SNX16, SNX24, SNX25, SNX6, SOCS5, SORD, SPACA6, SPAG1, SPART, SPATA20, SPATA33, SPDYC, SPHK1, SPMIP2, SPRTN, SPSB2, SPTBN1, SRP19, SRP72, SRR, SRXN1, SSH3, SSU72, ST14, ST3GAL5, ST6GALNAC2, STARD10, STARD3NL, STIM1, STK24, STMP1, STN1, STOML1, STX2, STYXL1, SUCLG2, SULF2, SULT1A1, SUMF2, SUPT3H, SYK, SYNGR1, SYNM, SYS1, SYTL2, TACC3, TAF13, TAF1A, TAF1B, TAF1C, TAF2, TAFA2, TAGLN, TAMM41, TANC2, TAPBPL, TARBP1, TATDN3, TBC1D32, TBCD, TBKBP1, TBX19, TC2N, TCEANC2, TCF25, TCP11L1, TCTN2, TDG, TDRD9, TEF, TFCP2, TFIP11, TGS1, THBS3, THEM4, THEMIS2, THNSL1, THOP1, THRA, TIAM2, TIGD7, TIMCC, TIMD4, TIMM10, TIMM13, TIPIN, TK2, TKT, TLR6, TM6SF1, TM7SF2, TMC8, TMEM101, TMEM116, TMEM156, TMEM169, TMEM176B, TMEM184B, TMEM204, TMEM223, TMEM230, TMEM245, TMEM254, TMEM39B, TMEM45B, TMEM69, TMEM80, TMOD2, TMPRSS9, TMT1A, TMTC1, TNFRSF10B, TNFRSF18, TNKS2, TNNT1, TOGARAM2, TOM1, TOMM34, TOMM7, TP53I3, TPCN2, TPM1, TPRA1, TPST1, TPST2, TRABD, TRAF3IP3, TRAM2, TRAPPC9, TRDMT1, TRIM35, TRIM37, TRIM38, TRIM61, TRIM66, TRIP11, TRMT44, TRPM6, TSGA10, TSPAN3, TSPAN32, TSPO, TSPYL5, TSTD1, TTC19, TTC24, TTC39B, TTC9C, TTLL12, TTLL5, TUBA1C, TUFM, TVP23B, TVP23C, TXK, TXNDC15, TYK2, TYW1, TYW1B, TYW2, TYW5, U2AF1, U2AF1L4, UBA7, UBASH3A, UBE2D1, UBE2L3, UBE2Z, UBOX5, UEVLD, UFL1, UFSP1, UGDH, UIMC1, ULK2, ULK3, ULK4, UMPS, UPK3A, UPK3BL2, UPP1, USP30, USP36, USP40, USP53, UTP25, UTS2, VAMP1, VAMP2, VAV3, VDR, VEGFA, VEZT, VMA12, VPS13C, VPS16, VPS8, VWA8, WASHC2C, WASL, WDFY4, WDR18, WDR24, WDR25, WDR41, WDR45B, WDR5B, WDR73, WDR81, WIPI1, WLS, XAB2, XCL1, XKR8, XRRA1, YBEY, YDJC, YIF1B, YTHDC2, YWHAG, ZBED4, ZBTB20, ZBTB38, ZBTB47, ZBTB48, ZBTB49, ZCCHC4, ZCCHC7, ZDHHC13, ZDHHC2, ZDHHC4, ZDHHC6, ZDHHC7, ZFAND2A, ZFAT, ZFP30, ZFP64, ZFP69B, ZFP82, ZFP90, ZFYVE19, ZFYVE28, ZMAT3, ZMYND10, ZNF117, ZNF124, ZNF141, ZNF181, ZNF195, ZNF211, ZNF232, ZNF253, ZNF257, ZNF266, ZNF283, ZNF30, ZNF320, ZNF322, ZNF331, ZNF333, ZNF34, ZNF354A, ZNF417, ZNF429, ZNF443, ZNF444, ZNF506, ZNF516, ZNF517, ZNF528, ZNF548, ZNF554, ZNF568, ZNF577, ZNF584, ZNF586, ZNF589, ZNF595, ZNF605, ZNF606, ZNF613, ZNF624, ZNF626, ZNF638, ZNF641, ZNF66, ZNF678, ZNF682, ZNF683, ZNF696, ZNF708, ZNF71, ZNF736, ZNF738, ZNF740, ZNF749, ZNF76, ZNF763, ZNF765, ZNF772, ZNF778, ZNF783, ZNF83, ZNF84, ZNF844, ZNF879, ZNF90, ZNF93, ZNG1B, ZSCAN18, ZSCAN25
Column: 42003_2026_10840_MOESM5_ESM.xlsx-S7-Unnamed_1

Paper: PMC13558674 (part 1 of 3)
